Paper: PMC11451194
Gene lists read by software from the paper's tables and supplementary files (Rummagene). Names were converted to human gene symbols, whatever the organism studied; row order is not kept.

Column: 12864_2024_10855_MOESM2_ESM.xlsx-diff_genes_orig_sig-Unnamed_0
Genes (713): MND1, MRPL10, CXCR4, MAP3K13, CDC42EP4, CMTM7, NT5DC2, NR4A1, GAL, RFXANK, TCF12, MFAP2, RAB13, IMPA2, CAMKK2, HNRNPA1, MCM6, SEMA3E, TACC3, TRIAP1, CDKN1C, FXYD5, NACA, RPS12, USP44, PCBP4, SP5, FRZB, IPO5, HOXB3, SOX2, PON2, C1orf54, CYP26A1, MCM3, CIB2, PUS7L, NKD1, LSR, TOX, RPS23, RPS17, TMEM98, RPL19, GATD3, SLC35F1, GLUL, SPC25, CENPV, HMGB2, RPL7A, ATIC, DHRS11, POU3F4, ID4, GINS2, RAD51AP1, TAGLN, BAZ1A, CMSS1, FBLN1, NHSL1, RPL6, IQGAP2, RPL10A, ECM1, FBXO5, CDCA7L, FXN, IRX3, GPRC5B, BOK, HS3ST3B1, BIRC5, MAD2L1, LYRM4, ADH5, UBE2C, RPS27L, ASPM, CDK4, CENPH, PTGR1, GPX8, MSN, MID1IP1, PARPBP, PCDH8, PNOC, RPS15A, ENPP2, MIS18BP1, CCN1, CRB2, GSTO1, SHKBP1, SNCG, ANP32B, RBCK1, FBL, SERPING1, BTBD17, RPL23, NOB1, TMSB15B, FGF7, TRIB3, H2BC5, CA14, CENPA, LMCD1, RHOC, CCDC80, CYYR1, MEIS1, RPS3A, TPD52, CCNB1, ANXA6, MYBL2, PABPC1, MCM7, NTS, RMI2, PRDX1, CD99, ECI2, RPS8, PCDHB5, RPLP0, OLFM1, MFGE8, PAICS, LTA4H, ARL4A, RPL29, MOB1A, RCC2, SOX15, CDKN3, CHD7, PTBP1, ITGB1, SNX7, HMGN2, PROM1, C12orf75, RPL9, SS18, ITM2A, CENPM, SMARCC1, UPP1, GPX3, CCNG1, COL4A2, RPL22, RPUSD4, MMP2, LBX1, RPS19, HEBP2, ZNF552, RBMX, SERPINH1, IMPDH2, SST, NME4, H2AZ2, LPAR4, SATL1, RAB34, GMNN, ZNF423, RPL5, NR2F1, MDK, DECR1, RBMS1, MYO10, CBX2, PDPN, ID3, IGDCC3, MID1, EIF4EBP1, SELENBP1, BRI3, BMP7, CDC6, DEK, TRIM71, RPS9, RPS6, SPP1, EGR4, TMEM176B, GYG1, RPSA, EBF1, RARRES2, ZIC3, MIX23, MYO1B, ACAA2, SHROOM3, AAMDC, G3BP1, KIF2C, PAX2, CTNNAL1, GPX7, SLC27A2, PMEL, TEAD2, APCDD1, HMGA2, GPR171, VIM, SIVA1, TGIF2, HMGN3, SCG2, YBX3, CRYZ, PAK4, RTRAF, CLSPN, PEX19, DLL1, NOP53, HOXB1, MIMS2, ANKRD28, THG1L, PTN, SYNC, HOXA2, MMP24OS, UNG, RGS5, EFNA4, LMNB1, ZEB2, RPS16, RBP1, FOXB1, CA4, SPON2, RPS7, HELLS, FZD10, RBPMS, MYL12A, CDK6, INSM1, QPRT, TTF2, VEPH1, MSI1, JPT2, ADGRV1, RPL36A, JAM2, CNN2, KLHDC8A, SPON1, COTL1, NT5C, JAG1, MCM2, CRABP2, DRC11, PCDHB10, PLIN3, PCDH18, RPL13, ALPL, RPL18A, GNG11, TRIP6, CCNJL, POU3F2, AHCY, TP53I3, PBK, CHRAC1, RCOR2, REC8, CDC20, MYL9, RPS10, PRTG, DCTD, RPS18, SORD, COA4, PTTG1, EEF1D, KNSTRN, TPM4, DPPA4, HMGA1, FGF3, PFN1, SLC39A1, AIF1L, SYPL1, LYAR, NEK2, FSTL1, NPC2, PDLIM7, RHOBTB3, FIGNL2, RPL17, TKTL1, ADISSP, TMSB15A, CDCA4, EPHA4, GYPC, YAP1, IGF2BP1, EZR, VRK1, AGTRAP, RGMA, SERBP1, NAP1L1, CCND1, ONECUT2, OLFML3, UBE2E3, SRM, ATP6V0E1, C1orf50, TET1, HES4, RAI14, RFLNB, CTNNA1, EEF1B2, MAPKAPK3, DOC2B, AKR7A2, NTAQ1, TCF7, TSPAN12, SFRP1, CLDN5, ID2, RCC1, EIF3F, HOXB2, COL2A1, TOP2A, CRYBB2, TPX2, ZNF581, IFITM3, CRABP1, MT1X, GPATCH4, ABRAXAS1, NES, RPL30, CCN2, OSTC, ARL6IP6, SUCLG2, SGO1, POC1A, AIDA, RPL13A, CSAD, RHOA, THSD7A, CDK1, BOC, HOXA3, TSPAN6, ZIC1, RBM3, ZP3, FABP7, MGST2, HSD17B11, H2AX, TUBA1C, SPARC, EZH2, RGS20, SRSF3, PDLIM4, CYBA, WSCD1, EMID1, SORBS3, SPSB4, NPAS4, RPS3, LHFPL6, NPY, IFI27L2, CKS1B, TIMELESS, RPL3, LGR4, FAAH, FZD7, CCNB1IP1, NRM, MAT2B, PRSS23, FST, PHC2, RPS24, HES6, ZBTB16, TCF4, BID, SLC25A13, TMA16, ATAD3B, DUOX1, NHLH1, ANP32E, PARP1, BCR, GJA1, C9orf85, USP3, RGS14, BAALC, LRRN1, CERCAM, ADI1, NUF2, SLC1A5, PSME1, PNRC2, SOX3, SDC2, TYMS, ADM5, PLK1, CDYL, ETV1, FGFR1, CDCA7, GBX2, IGF1R, SYNE2, MCM5, LHX1, NHLH2, FKBP10, TP53I13, MOB3B, PSRC1, TENM2, CARHSP1, NRG1, ZNF511, RPS4X, ZDHHC12, RCN1, TRIM56, ATP5MC2, LIMD2, NMU, GNPDA1, PTRHD1, TSPAN18, HMMR, UBA6, ADAMTS19, ATP1A2, PODXL, CRYBB1, HNRNPA1L3, TYW3, FAM181A, LHX5, EBF3, FNDC5, MGST1, FGFR2, TMEM97, TCF3, RPL22L1, INPPL1, MRPL11, PMF1, HOMER3, LAMP5, RRM2, SMC4, CENPU, CHAF1A, CENPF, LAMB1, S100A13, SFRP2, LRTM1, LITAF, AK4, LRRC42, STK26, BBX, ORC6, RGMB, SYT10, SLC2A1, LRRC61, CKS2, GALT, SH3BGRL, GLIPR2, H2AZ1, IGFBP2, RASL11B, CCNA2, TRIM28, TFAP2B, CENPK, RPS11, NUDT5, AURKA, ZFP36L1, CENPN, REG1A, SMC2, ANXA5, BCAT1, FANCI, APRT, DOK5, DNAJC1, TPM2, TJP1, TBC1D19, CLIC1, STOML2, TNIP2, DNMT3B, MIS18A, SNRNP40, TOMM34, SNRPE, MSRB1, CLIC4, POLE4, GPRIN3, CMTM3, NUDT15, RPL7, SALL4, EPS8L1, CDC25B, UHRF1, KIFC1, REST, HEBP1, RPS14, EEF1A1, GTSE1, ZNF714, NCKAP5, EFNB1, CRYGD, SMOC1, NR6A1, MELK, LSM2, BOD1, NXN, CLNS1A, NKAIN4, PRDX6, CNN3, MCUB, ACTL6A, ZNF703, TMEM176A, PCLAF, FOXM1, SOHLH2, CD9, LRIG1, PPP1R17, PAX3, RPS20, MKI67, ZFP36L2, GNG5, CRYBA1, ZNF229, MRPL23, TCHH, PSAT1, PCDHA12, ASF1B, NHERF1, TPPP3, ANXA2, FUNDC2, DIRAS3, DHFR, DLGAP5, ECI1, RPL37, FZD2, PLAGL1, CENPE, NEUROG1, YBEY, FHL3, CDCA8, FUCA2, TFDP2, C1orf21, HOXA1, GLI3, RPL11, RNF130, NOTCH3, IRX2, GYG2, SYNDIG1, MCM10, SLC25A26, RPL12, DTYMK, LRRC17, CST3, ATP6AP2, RABL6, HES1, SZRD1, AURKB, GINS4, RCC1L, LIN28A, UBA52, OIP5, CDCA5, ZWINT, WFDC2, DEPDC1B, TMEM123, GLDC, PPP1CC, BCL2L12, VSTM2L, SNRPA, NUSAP1, COL6A1, SRSF2, MYCL, TK1, CHDH, LSM4, TCF7L1, GOLIM4, RACK1, S100A10, SNRPB, HBD, PLIN2, NNAT, CCNB2, DOLK, HADHB, MDFI, RPA1, SINHCAF, HMG20B, WFIKKN1, PCDHB6, DSCC1, MPST, HMGN5, RND2, HSPB1, SKIDA1, UCP2, ILDR2, TCF7L2, NRIP1, CMTM6, ZNF516, CENPW, RGS16, MAP2K5, TROAP, GREB1, EIF3E, VAMP5, SHISA9, HLA-DMA, RRS1, RPS2, FGF19, NPM1, NLRP2, CDK2, TGIF1, ZNF248, ODC1, PIMREG, NPPC
